Source: Rummagene, which extracts columns of genes from supplementary tables. Genes are given as human symbols even where the study used another organism, and not in the table's order.

Genes (7): BORCS8 NALF1 LARGE1 PEMT UNC5C CADPS BORCS8-MEF2B
Column: tp2015223a.nxml--Unnamed_7
Caption: observed versus expected –log(P) of the association tests are presented in Supplementary Figure 6. **Table 4**  List of all nominal significant genes (α=0.05)RFXANK*MEF2BNB*MEF2BNB-MEF2B*MEF2B*C21orf88SAFB2PEMTSIAEATP5G1CCL2GOPCTMEM63CDKFZP434H168UNC5CUBE2ZSMCR5C19orf70SNF8SAFBLOC101929154MIR602MIR128-2NCANRPL36CECR1HSD11B1LRP11-461O7.1

Genes (16): UNC5C SAFB ATP5MC1 GOPC SNF8 NCAN SIAE TMEM63C RPL36 PEMT ADA2 MICOS13 HSD11B1L CCL2 UBE2Z SAFB2
Column: tp2015223a.nxml--Gene

Paper: PMC4872426
